Paper: PMC5467790
Gene lists read by software from the paper's tables and supplementary files (Rummagene). Names were converted to human gene symbols, whatever the organism studied; row order is not kept.

Column: ijo-51-01-0104.nxml--Gene_name
Caption: at the start of media collection (0 h) than at the end (48 h) (**Table V**)  mRNA expression levels in macrophages of M1 and M2 phenotypes in comparison to M0IL6IL8IL10IL12CCL2CCL17CCL18CXCL9TNF-αNFκB
Genes (13): CCL17 CCL18 CCL2 CXCL8 CXCL9 ERBB2 GAPDH IFI27 IL10 IL6 MMP9 POLR2F TCEAL1

Column: ijo-51-01-0104.nxml--Target_mRNA
Genes (7): CCL17 CCL18 CCL2 CXCL8 CXCL9 IL10 IL6
